Paper: PMC9309433 (part 2 of 3)
Gene lists read by software from the paper's tables and supplementary files (Rummagene). Names were converted to human gene symbols, whatever the organism studied; row order is not kept.

Column: Table1.XLSX-sh2_vs_sh1_comparison-Gene_4
Caption: Click here for additional data file
Genes (979): AARS1, ABCD4, ABCG1, ABHD4, ABLIM2, ACAD11, ACBD4, ACCS, ACD, ACOT4, ACSF2, ACSF3, ACTMAP, ACVR1, ACY1, ADAMTS10, ADAMTS14, ADAMTS8, ADCK1, ADCK2, ADGRD1, ADGRG1, ADM2, ADO, ADPRM, AEN, AFF3, AIF1L, AIMP2, AIRIM, AJUBA, AKIP1, AKNA, ALDH3B1, ALOX5AP, ALPL, AMBP, AMDHD2, AMIGO1, AMMECR1L, ANKMY1, ANKMY2, ANKRD53, ANO2, ANPEP, AP1G2, AP3M2, AP3S2, APBB3, APLP1, AQP1, ARC, ARFRP1, ARHGAP39, ARHGEF16, ARHGEF19, ARHGEF2, ARL4C, ARMH3, ARPIN, ARPIN-AP3S2, ARRDC1, ARRDC4, ARSA, ARTN, ASB13, ASNS, ASPHD2, ASS1, ATF3, ATP2A3, ATP6V0A2, ATP6V1E2, ATP8B3, ATXN2L, AUNIP, AVL9, AVPI1, AZIN2, B9D1, BATF3, BBLN, BBS1, BCAM, BCAR3, BCAS4, BCAT1, BCL3, BEGAIN, BEST1, BET1L, BEX2, BGN, BHLHE40, BLTP3A, BMAL1, BMP2, BNIP1, BOLA1, BRF2, BRSK1, C11orf96, C15orf61, C17orf113, C19orf25, C1orf198, C1orf56, C1orf74, C2CD2L, C2orf42, C4A, C4B, C5orf22, CACNA1H, CACNB1, CALCOCO2, CALHM2, CAMTA2, CAPN6, CARD10, CARD14, CARS1, CATSPER1, CBX4, CCDC163, CCDC174, CCDC24, CCDC88B, CCNB1IP1, CCND3, CD82, CD99L2, CDC14A, CDC42EP1, CDC42SE1, CDCP1, CDK20, CDK5RAP3, CDKN2AIP, CDPF1, CEBPA, CEBPB, CEBPG, CEP95, CERS1, CERS4, CES3, CFAP119, CFB, CHAC1, CHAF1B, CHDH, CHKB, CHMP1B, CHMP6, CHRM4, CHRNB1, CIDEC, CIMAP1B, CIMIP2C, CIRBP, CITED4, CLBA1, CLCNKB, CLDN7, CLDND2, CLIP2, CLTCL1, CNKSR3, CNPPD1, CNTNAP1, COL4A3, COL4A4, COL6A1, COLGALT2, COMTD1, CORO1A, COX19, CPLANE2, CPZ, CRACR2B, CRCP, CRELD1, CRIP2, CRISPLD2, CRTC3, CSF1R, CSNK2A2, CSRNP1, CTH, CTNNBIP1, CTPS1, CTSB, CXCL2, CXCL3, CYB5D2, CYP11A1, CYP2B6, CYREN, D2HGDH, DAPK2, DCLK2, DCST1, DDB2, DDIT3, DDIT4, DDR2, DELE1, DET1, DGKQ, DHRS11, DHRS13, DHRS2, DIPK1B, DLG4, DLK2, DLL4, DMBT1, DMBX1, DMWD, DNAH17, DNAJB2, DNAJC17, DNAL4, DNASE2, DOCK2, DOK1, DOP1B, DPH5, DPP7, DRD5, DTNBP1, DUS4L, DUSP1, DUSP15, DUSP5, DUSP6, DVL2, E2F2, EDNRA, EEF2KMT, EEFSEC, EFEMP2, EFNA1, EGFL7, EGFR, EGR1, EIF4EBP1, ELAC1, ELF3, ELFN1, EML2, ENDOV, ENKD1, EPAS1, ERFE, ERN1, ESPNL, ETV4, EVA1B, EVA1C, EVI5L, EVPLL, EXOSC1, FAHD2A, FAHD2B, FAM120AOS, FAM131A, FAM131B, FAM131C, FAM167A, FAM241B, FAM24B, FAM53A, FAM86B1, FAM86B2, FANCE, FBF1, FBLN1, FBN3, FBXL15, FBXO17, FBXO2, FBXO27, FBXO32, FBXO42, FBXO44, FCMR, FERMT1, FGD1, FGF11, FGF2, FGF21, FHL2, FIBCD1, FKBP10, FLRT1, FLT3LG, FLYWCH2, FMC1, FMN1, FMNL1, FOSB, FOXA3, FOXC1, FOXC2, FOXF2, FOXJ2, FOXL1, FOXP1, FOXS1, FUT1, FUZ, GAA, GABARAPL1, GADD45A, GALNS, GARRE1, GATAD1, GBP5, GDAP1L1, GDF15, GFY, GGACT, GGT1, GJC2, GJD3, GLB1L, GLI1, GNA15, GORASP1, GOT1, GPAT3, GPR3, GPR37, GPRC5C, GPSM3, GPT2, GRAMD1A, GRAMD2A, GRAPL, GRB10, GRN, GRPEL2, GRTP1, GSTO2, GTF2IRD1, GTPBP2, GUSB, H1-0, H1-2, H2AC25, H2AC6, H4C14, H4C15, H6PD, HAGH, HAUS4, HCN3, HDAC10, HDAC11, HDDC3, HEMK1, HERPUD1, HES4, HES6, HES7, HGH1, HHAT, HINT2, HIRIP3, HMCN1, HMGCL, HOXD9, HPS4, HRCT1, HRK, HS1BP3, HSBP1L1, HSD17B14, HSD17B8, HSF2BP, HSPB6, HSPBAP1, HTD2, HTR1D, HTRA3, IAH1, ICAM5, IFIT2, IFRD1, IFT46, IKBKB, IL11, IL15RA, IL20RB, IL21R, IL24, INAFM1, INAVA, INHBE, INPP5B, IQCB1, IQCC, IRAK2, IRF2BP2, IRF5, IRF7, ISG20, ITFG2, ITGA11, ITGA2B, ITGA7, ITGB2, ITGB4, ITPKB, ITPKC, ITPRIP, JAG1, JMJD7, JOSD1, KAT7, KCNG1, KCNH1, KCNJ11, KCNJ12, KCNJ18, KCNK15, KCNK5, KCNMA1, KCNQ4, KCTD11, KDM6B, KIAA1614, KIF21B, KIFC2, KLC3, KLF10, KLF15, KLF4, KLHDC7B, KLHDC9, KLHL30, KLHL35, KREMEN2, KRT10, KRT81, KRT83, KRT86, KSR1, LAMA4, LAMB2, LAMC3, LAMP3, LARP6, LAT2, LBX2, LDAF1, LHPP, LHX4, LIAS, LIAT1, LIF, LMF1, LMO1, LOC110384692, LOXL3, LOXL4, LPXN, LRRC56, LRRC75A, LRRC75B, LSM10, LSR, LTBP4, LTO1, LYRM9, LYSMD1, MACROD1, MAFF, MAMSTR, MAN2A2, MANBAL, MAP2K5, MAP3K10, MAP3K12, MAPK15, MAPRE3, MARCHF9, MBP, MCOLN3, MDFI, MDP1, MED10, MED13L, MED22, MED30, MESP1, METTL25B, METTL27, METTL6, MFAP2, MFSD12, MIA2, MICOS10-NBL1, MID1IP1, MIP, MKS1, MLXIPL, MMP17, MMP2, MMP24, MN1, MOAP1, MOB3B, MOCOS, MORN1, MORN4, MPI, MPPED2, MRC2, MRM1, MRNIP, MSH5, MSLN, MSMP, MST1, MTHFD2, MTMR11, MUTYH, MVB12B, MYRF, N4BP3, NAA60, NAGA, NAGLU, NAGS, NAPRT, NAT14, NAT9, NATD1, NAXD, NBPF1, NBPF11, NBPF12, NCR3LG1, NDOR1, NEDD9, NEIL1, NEK9, NEU4, NEURL2, NFATC4, NFIL3, NFKBIL1, NGEF, NGFR, NHSL1, NIBAN1, NID1, NKX3-2, NME3, NOXA1, NPAS1, NPIPA3, NR1D1, NR1H3, NR2C2AP, NRL, NRTN, NT5C, NT5M, NUAK2, NUDT17, NUDT18, NUDT8, NUP210, NUPR1, NXPH3, NYAP1, OASL, OPLAH, OR7E24, OSBP2, OSBPL6, OSCAR, OSCP1, OXCT2, OXLD1, P2RX4, P4HA3, PABPC1L, PADI1, PADI3, PALD1, PAN2, PAQR4, PARD6A, PARP16, PARP3, PARP6, PCDH1, PCED1A, PCED1B, PCK2, PCNX2, PCOLCE, PCSK1, PCYOX1L, PDE3A, PDGFB, PDGFRB, PDRG1, PDX1, PEA15, PEAR1, PER2, PEX11G, PEX39, PGGHG, PHC2, PHF21B, PHLDA1, PHYKPL, PI16, PIGH, PIGQ, PIGV, PIM1, PIP5KL1, PKMYT1, PKP1, PKP3, PLAU, PLD4, PLD6, PLEKHG2, PLEKHG3, PLEKHG4, PLEKHH3, PLK3, PMAIP1, PMEL, PMM1, PNPLA3, PODNL1, POLA2, POLD4, POLL, POLR3C, PPCDC, PPOX, PPP1R15A, PPP1R35, PPP1R3C, PPP1R3F, PRELID3A, PRH1, PRICKLE4, PRKAB1, PRKCH, PRKCZ, PRPF40B, PRR3, PRR36, PRR5L, PRSS16, PSEN2, PSMC3IP, PSMG3, PSPH, PTGER1, PTGS2, PTK6, PTK7, PTP4A3, PXK, R3HCC1L, RAB40A, RAB42, RAD52, RAE1, RAET1E, RANGRF, RAP1GAP, RAP1GAP2, RAPGEF3, RAPH1, RARA, RASA4B, RASSF1, RBBP8NL, RBM20, RBPMS2, RCCD1, RCOR2, RECQL5, REEP2, RENBP, RFC2, RFNG, RFTN1, RGL3, RGP1, RGS14, RHBDD2, RHBDF1, RHBDF2, RHOB, RHOD, RHPN1, RIMS4, RMC1, RMDN3, RMND5B, RNF121, RNF166, RNF182, RNF208, RNF215, RNF223, RNF41, ROBO3, ROM1, ROR2, RP9, RUNX2, RUNX3, RUSF1, S100P, SALL4, SAMD14, SAT1, SAT2, SCG5, SCN4A, SCNN1D, SCRN2, SDC4, SDR42E1, SDSL, SEC14L2, SEMA3C, SEPTIN1, SESN2, SETD4, SGSM3, SH2D2A, SH2D3A, SH2D5, SH2D6, SH3BP2, SH3TC1, SHISA4, SHMT2, SHROOM3, SIK1, SIK2, SIL1, SIRAL2, SIX5, SLC16A5, SLC25A11, SLC25A25, SLC25A45, SLC29A2, SLC2A3, SLC2A5, SLC2A8, SLC33A2, SLC35F2, SLC35G2, SLC39A11, SLC39A14, SLC43A1, SLC44A2, SLC48A1, SLC49A4, SLC4A3, SLC4A5, SLC50A1, SLC67A1, SLC9A5, SLC9A8, SLFN5, SMCO4, SMG9, SMOX, SMYD4, SNX29, SOCS3, SOWAHD, SOX17, SPACA9, SPAG4, SPECC1L, SPIRE2, SPMIP4, SPRED3, SPRY4, SPTB, SRC, SRPX2, SSC4D, SSC5D, ST3GAL1, STAG3, STAT5A, STAT5B, STC2, STK32B, STOML1, STPG1, STRA6, STX16, STX17, STXBP2, STYXL1, SULF2, SUMF2, SURF1, SV2B, SYCE1L, SYCE2, SYNGAP1, SYT12, SYTL5, TAB1, TANGO2, TBC1D30, TBC1D3C, TCEA2, TCP11L2, TEF, TEX264, TFAP2C, TGFBR3L, TGIF2, THBS3, THTPA, THY1, TICAM2, TIGD3, TIMM23B, TIMM9, TIMP4, TIPARP, TK2, TLCD2, TLCD3B, TMC6, TMCC2, TMCO4, TMEM116, TMEM129, TMEM140, TMEM141, TMEM150A, TMEM184A, TMEM190, TMEM198, TMEM205, TMEM216, TMEM225B, TMEM231, TMEM238, TMEM268, TMEM35B, TMEM37, TMEM42, TMEM59L, TMEM63A, TMEM79, TMEM8B, TNFAIP3, TNFSF13, TNNC1, TNS2, TOP3A, TP53I13, TRAF2, TRAF4, TRIB3, TRIM39, TRIM45, TRIM62, TRIM66, TRIM68, TRIML2, TRMT10B, TRPC4, TRPM4, TSC22D3, TSPAN31, TSPAN33, TSSK6, TSTD1, TSTD2, TTC17, TTC39A, TTC7A, TTPAL, TUBE1, TXNIP, TXNL4B, U2AF1L4, UAP1L1, UBXN11, UCK1, UFSP1, ULBP1, UNC119B, UNC5B, UPP1, UQCC4, URB1, USP20, USP30, USP36, USP43, VAX2, VEGFA, VGF, VIPR1, VMAC, VPS37D, VPS9D1, WDR25, WDR31, WDR45, WHR1, WHRN, WNT10B, WNT2B, WNT3, WNT9A, XBP1, XRCC3, YJU2B, ZC3H8, ZCCHC8, ZFAND3, ZFP41, ZFYVE19, ZIC2, ZNF133, ZNF134, ZNF140, ZNF185, ZNF19, ZNF276, ZNF311, ZNF319, ZNF362, ZNF391, ZNF410, ZNF416, ZNF419, ZNF467, ZNF473, ZNF48, ZNF521, ZNF584, ZNF621, ZNF623, ZNF688, ZNF703, ZNF747, ZNF76, ZNF764, ZNF783, ZNF821, ZNF837, ZNF839, ZNF853, ZNF862, ZNF875, ZNHIT2, ZSCAN29

Column: Table1.XLSX-Top20Genes-Top_10_Upregulated_Genes
Caption: Click here for additional data file
Genes (33): ABCG1, ADGRL2, ADM2, ALPI, AOX1, BEST1, CAVIN1, CHAC1, CHL1, CPA4, DDIT3, DKK1, FGF21, FOXA3, FUT1, HSPA1A, HSPA1B, HSPA8, IL32, INHBE, KCNH5, KCNJ18, KLHDC7B, MUC13, P2RY6, P4HA3, PCK1, PTGS2, RASGEF1B, RBBP8NL, SPINK5, STC2, TMED7-TICAM2

Column: Table1.XLSX-GO_Cell_Cycle-Gene
Caption: Click here for additional data file
Genes (2102): AAAS, AATF, ABCB1, ABL1, ABRAXAS1, ACE2, ACO1, ACTB, ACTR1A, ACTR2, ACTR3, ACTR8, ACVR1, ACVR1B, ADA, ADAM10, ADAM17, ADAMTS1, ADAR, ADARB1, ADORA1, ADORA2A, ADRB1, AFAP1L2, AGO4, AHCTF1, AHCYL1, AHR, AICDA, AIF1, AJUBA, AKAP8, AKAP8L, AKAP9, AKT1, AKT2, ALKBH4, ALMS1, ALOX15B, ALX4, AMH, ANAPC1, ANAPC10, ANAPC11, ANAPC15, ANAPC16, ANAPC2, ANAPC4, ANAPC5, ANAPC7, ANGEL2, ANK3, ANKK1, ANKLE2, ANKRD17, ANKRD31, ANKRD53, ANLN, ANPEP, ANXA1, AP3B1, AP3D1, APAF1, APBB1, APBB2, APC, APCDD1, APCS, APEX1, APIP, APOBEC3A, APOBEC3B, APOBEC3C, APOBEC3D, APOBEC3F, APOBEC3G, APOBEC3H, APOE, APP, APPL1, APPL2, ARAP1, ARF1, ARF6, ARG1, ARG2, ARHGEF10, ARHGEF2, ARID3A, ARL2, ARL3, ARPP19, ARRB1, ARRB2, ASAH2, ASCL1, ASNS, ASS1, ASZ1, ATAD5, ATF2, ATF5, ATG5, ATM, ATP2B4, ATP7A, ATR, ATRIP, ATRX, AUNIP, AURKA, AURKAIP1, AURKB, AURKC, AVEN, AVPI1, AXIN2, AXL, AZI2, BABAM1, BABAM2, BACH1, BAG6, BAK1, BANF1, BANP, BAP1, BARD1, BAX, BBS4, BCCIP, BCKDK, BCL2, BCL2L1, BCL2L11, BCL6, BECN1, BEX2, BID, BIN1, BIN3, BIRC2, BIRC3, BIRC5, BIRC6, BIRC7, BLM, BLOC1S6, BLTP1, BMAL1, BMI1, BMP2, BMP4, BMP7, BMPR1B, BOD1, BOD1L2, BOLL, BOP1, BORA, BRCA1, BRCA2, BRCC3, BRD4, BRD7, BRDT, BRINP1, BRINP2, BRINP3, BRIP1, BRSK1, BRSK2, BSG, BSN, BST2, BTBD17, BTBD18, BTBD9, BTC, BTG1, BTG2, BTG3, BTG4, BTRC, BUB1, BUB1B, BUB3, C10orf90, C2CD3, C6orf89, CAB39, CAB39L, CABLES1, CABLES2, CACUL1, CADPS, CADPS2, CALM1, CALM2, CALM3, CALR, CAMK1, CAMK2A, CAMK2N1, CANX, CAPN3, CARM1, CASP2, CASP3, CASP8AP2, CAV1, CAV2, CBX3, CBX5, CCAR1, CCAR2, CCDC57, CCDC8, CCL2, CCL5, CCN2, CCNA1, CCNA2, CCNB1, CCNB2, CCNB3, CCNC, CCND1, CCND2, CCND3, CCNDBP1, CCNE1, CCNE2, CCNF, CCNG1, CCNG2, CCNH, CCNI, CCNI2, CCNJ, CCNJL, CCNK, CCNL1, CCNL2, CCNO, CCNP, CCNQ, CCNT1, CCNT2, CCNY, CCNYL1, CCP110, CCPG1, CCR5, CCSAP, CD109, CD209, CD28, CD2AP, CD4, CD46, CD55, CD74, CD80, CD81, CD86, CDC123, CDC14A, CDC14B, CDC14C, CDC16, CDC20, CDC20B, CDC23, CDC25A, CDC25B, CDC25C, CDC26, CDC27, CDC34, CDC37, CDC42, CDC45, CDC50A, CDC50B, CDC5L, CDC6, CDC7, CDC73, CDCA2, CDCA4, CDCA5, CDCA7, CDCA7L, CDH13, CDH3, CDK1, CDK10, CDK11A, CDK11B, CDK12, CDK13, CDK14, CDK15, CDK16, CDK17, CDK18, CDK19, CDK2, CDK20, CDK2AP1, CDK2AP2, CDK3, CDK4, CDK5, CDK5R1, CDK5R2, CDK5RAP1, CDK5RAP2, CDK5RAP3, CDK6, CDK7, CDK8, CDK9, CDKL1, CDKL2, CDKL3, CDKL4, CDKL5, CDKN1A, CDKN1B, CDKN1C, CDKN2A, CDKN2B, CDKN2C, CDKN2D, CDKN3, CDT1, CEBPA, CEL, CENATAC, CEND1, CENPE, CENPF, CENPQ, CENPS, CENPV, CENPX, CEP120, CEP131, CEP135, CEP152, CEP164, CEP192, CEP250, CEP290, CEP295, CEP295NL, CEP41, CEP43, CEP55, CEP57, CEP63, CEP70, CEP72, CEP76, CEP78, CEP85, CEP97, CETN2, CFL1, CGREF1, CGRRF1, CHD3, CHEK1, CHEK2, CHFR, CHMP1A, CHMP1B, CHMP2A, CHMP2B, CHMP3, CHMP4A, CHMP4B, CHMP4C, CHMP5, CHMP6, CHORDC1, CHRNB2, CHTF18, CHTF8, CIB1, CIITA, CIT, CITED2, CKAP2, CKAP5, CKS1B, CKS2, CLASP1, CLASP2, CLCN3, CLDN1, CLEC4G, CLEC4M, CLEC5A, CLIC1, CLIP1, CLOCK, CLSPN, CLTA, CLTC, CLTCL1, CNEP1R1, CNOT1, CNOT10, CNOT11, CNOT12, CNOT2, CNOT3, CNOT4, CNOT6, CNOT6L, CNOT7, CNOT8, CNOT9, CNPPD1, CNTRL, CNTROB, COPS5, CORT, CPAP, CPLX1, CPLX2, CPLX3, CPLX4, CPS1, CR1, CR2, CRADD, CREBL2, CRH, CRLF3, CRNN, CROCC, CRY1, CSF2, CSNK1A1, CSNK1D, CSNK1E, CSNK2A1, CSNK2A2, CSNK2A3, CSPP1, CTBP1, CTBP2, CTC1, CTCF, CTCFL, CTDNEP1, CTDP1, CTDSP2, CTDSPL, CTNNB1, CTSL, CUL1, CUL2, CUL3, CUL4A, CUL4B, CUL5, CUL7, CUL9, CWC22, CWF19L1, CXADR, CXCL8, CXCR4, CXCR5, CXCR6, CYLD, CYP1A1, CYP26B1, CYP27B1, CYP2C9, CYREN, DAB2IP, DACH1, DACT1, DAG1, DAPK3, DBF4, DBF4B, DCDC1, DCLRE1A, DCLRE1B, DCTN1, DCTN2, DCTN3, DCUN1D3, DDB1, DDIAS, DDIT3, DDRGK1, DDX11, DDX39B, DDX3X, DDX4, DDX6, DEK, DENND1A, DHCR24, DHFR, DIRAS3, DIS3L2, DKK4, DLD, DLG1, DLGAP5, DMRT1, DMTF1, DNA2, DNAJC5, DNAJC6, DNM1, DNM1L, DNM2, DNM3, DNMT3A, DNMT3L, DOC2A, DOC2B, DONSON, DOT1L, DPP4, DRD2, DRD3, DRG1, DSCC1, DSG4, DTL, DUSP1, DUSP3, DUX4, DYNC1H1, DYNC1I2, DYNC1LI1, DYNLL1, DYNLT1, DYNLT3, DYRK3, E2F1, E2F2, E2F3, E2F4, E2F5, E2F6, E2F7, E2F8, E4F1, ECRG4, ECT2, EDA, EDAR, EDN1, EDN3, EED, EFHC1, EFHC2, EFNB2, EFNB3, EGF, EGFR, EGR1, EHMT1, EHMT2, EID1, EIF2AK2, EIF2AK4, EIF4E, EIF4EBP1, EIF4G1, EIF4G2, EMD, EME1, EME2, EML3, ENSA, ENTR1, EP300, EPB41, EPB41L2, EPC1, EPGN, EPHA2, EPS15, EPS8, EPS8L3, ERC2, ERCC1, ERCC2, ERCC3, ERCC4, ERCC6, EREG, ERN1, ERN2, ESCO1, ESCO2, ESPL1, ESR1, ESRRB, ESX1, ETAA1, ETS1, EVI2B, EVI5, EXD1, EXO1, EZH2, EZR, F11R, FA2H, FAM107A, FAM111A, FANCA, FANCD2, FANCI, FANCM, FAP, FARP2, FASTKD4, FBH1, FBXL12, FBXL15, FBXL17, FBXL22, FBXL3, FBXL6, FBXL7, FBXL8, FBXO31, FBXO4, FBXO43, FBXO5, FBXO6, FBXO7, FBXW11, FBXW5, FBXW7, FCN1, FCN3, FEM1B, FEN1, FERMT1, FES, FGF10, FGF7, FGF8, FGFR2, FH, FHL1, FIGNL1, FKBP6, FLCN, FLNA, FMN2, FMR1, FOSL1, FOXA1, FOXC1, FOXE1, FOXE3, FOXG1, FOXM1, FOXN1, FOXN3, FOXO4, FOXQ1, FSD1, FSHB, FSHR, FST, FURIN, FUZ, FYRD1, FZD3, FZD4, FZD6, FZD9, FZR1, GABRB1, GADD45A, GADD45B, GADD45G, GADD45GIP1, GAK, GAL, GAS1, GAS2, GAS2L1, GAS6, GATA3, GATA6, GBF1, GDF9, GEM, GEN1, GFI1, GFI1B, GHRH, GHRHR, GHRL, GIPC1, GIT1, GJA1, GJC2, GLI1, GLI2, GML, GMNC, GMNN, GNAI1, GNAI2, GNAI3, GNRH1, GOLGA2, GORAB, GPER1, GPNMB, GPR132, GPR149, GPR15, GPR15LG, GPR3, GPSM2, GRK2, GRK5, GSN, GSPT1, GSPT2, GTF2H1, GTPBP4, GTSE1, H1-8, H2AX, HACD3, HACE1, HAS2, HASPIN, HAUS1, HAUS2, HAUS3, HAUS4, HAUS5, HAUS6, HAUS7, HAUS8, HAVCR1, HBP1, HCFC1, HCRTR2, HDAC1, HDAC2, HDAC3, HDAC8, HECA, HECW2, HELLS, HEPACAM, HERC5, HES1, HEXIM1, HEXIM2, HFM1, HGF, HHEX, HINFP, HIPK2, HJURP, HLA-DRB1, HLA-G, HMG20B, HMGA2, HMGN5, HMMR, HNRNPU, HORMAD1, HOXA13, HOXC13, HPGD, HPSE, HRAS, HS3ST5, HSF1, HSP90AA1, HSP90AB1, HSPA1A, HSPA1B, HSPA2, HSPA5, HSPA8, HTATSF1, HTR2A, HTRA2, HTT, HUS1, HUS1B, HYAL1, HYAL2, HYAL3, ICAM1, ID2, ID3, IDE, IDH1, IDH2, IFI16, IFIT1, IFIT5, IFITM1, IFITM2, IFITM3, IFNA2, IFNB1, IFNG, IFNL3, IFNW1, IGF1, IGF2, IGFBP5, IHO1, IK, IKZF1, IL10, IL12A, IL12B, IL1A, IL1B, ILF3, INCA1, INCENP, ING1, ING2, ING4, INHA, INHBA, INO80, INPP5K, INS, INSC, INSM1, INSM2, INSR, INTS13, INTS3, INTS7, INTU, IPO5, IPO7, IQGAP1, IQGAP3, IREB2, IRF1, IRF6, ISG15, ISG20, IST1, ITCH, ITGA2, ITGA5, ITGAV, ITGB1, ITGB3, ITGB3BP, ITGB5, ITGB6, ITGB7, ITSN1, ITSN2, JADE1, JMY, JTB, JUN, JUNB, JUND, KANK2, KAT2A, KAT2B, KATNB1, KCNA5, KCNH5, KCTD11, KDM8, KHDRBS1, KIAA1614, KIF11, KIF13A, KIF14, KIF18A, KIF18B, KIF20A, KIF20B, KIF23, KIF25, KIF2A, KIF2B, KIF2C, KIF3B, KLF11, KLF4, KLHDC3, KLHL13, KLHL18, KLHL21, KLHL22, KLHL42, KLHL9, KLLN, KMT2E, KMT5A, KNL1, KNSTRN, KNTC1, KPNA1, KPNA2, KPNA6, KPNB1, KRT16, KRT17, KRT18, KRT84, L3MBTL1, L3MBTL2, LAMA5, LAMP1, LAMP3, LAMTOR1, LAMTOR2, LAMTOR3, LAMTOR4, LAMTOR5, LARP1, LATS1, LATS2, LCMT1, LDB1, LDB2, LDLR, LEP, LGALS1, LGALS9, LGMN, LGR4, LGR5, LHCGR, LIF, LIG3, LIG4, LILRB1, LIMK2, LIN37, LIN52, LIN54, LIN9, LLGL1, LLGL2, LMNA, LPIN1, LRP4, LRP5, LRP6, LRRC15, LRSAM1, LSM10, LSM11, LSM14A, LTF, LY6E, LZTS1, LZTS2, MACROH2A1, MAD1L1, MAD2L1, MAD2L1BP, MAD2L2, MADD, MAEA, MAEL, MAGI2, MAP10, MAP2K1, MAP2K6, MAP3K11, MAP3K20, MAP3K8, MAP4, MAP9, MAPK1, MAPK12, MAPK13, MAPK14, MAPK15, MAPK3, MAPK4, MAPK6, MAPK7, MAPRE1, MAPRE2, MAPRE3, MARF1, MARK4, MASTL, MAVS, MAX, MCIDAS, MCM2, MCM7, MCM8, MCPH1, MCTS1, MDC1, MDK, MDM2, MDM4, ME2, MECOM, MECP2, MED1, MED25, MEIOC, MEIOSIN, MEIS2, MELK, MEN1, MEPCE, METTL3, MGA, MID2, MIF, MIIP, MIS18A, MISP, MITD1, MKI67, MLF1, MLH1, MLST8, MLXIPL, MMP7, MN1, MNAT1, MNS1, MNT, MOG, MOK, MORC2, MOS, MOV10L1, MPHOSPH8, MRE11, MRGPRX2, MRNIP, MS4A3, MSH2, MSH3, MSH6, MSTN, MSX1, MTA3, MTBP, MTNR1B, MTOR, MTRR, MUC1, MUS81, MVB12A, MVB12B, MX1, MX2, MYB, MYBBP1A, MYBL1, MYBL2, MYC, MYH10, MYH9, MYO16, MYO19, MYOCD, MYOG, NAA10, NABP1, NABP2, NACC2, NAE1, NANOGP8, NANOS2, NANOS3, NAPA, NAT10, NBN, NCAM1, NCAPG2, NCAPH, NCOA1, NCOR1, NCOR2, NDC1, NDC80, NDE1, NDEL1, NECTIN1, NECTIN2, NEDD1, NEDD4, NEDD4L, NEDD9, NEK10, NEK11, NEK2, NEK4, NEK6, NEK7, NES, NEUROD1, NEUROG1, NF2, NFIA, NGFR, NHERF1, NHLH2, NIN, NINL, NIPBL, NKX3-1, NLE1, NLGN1, NLGN2, NLGN3, NLGN4X, NLGN4Y, NLRP2B, NLRP5, NME6, NMT2, NMU, NNT, NOLC1, NOP53, NOTCH1, NOTCH2, NOX5, NPAT, NPC1, NPM1, NPM2, NPPC, NPR2, NPS, NPY2R, NPY5R, NR1D1, NR1H4, NR2E1, NR2F2, NR3C1, NR4A1, NR5A1, NR5A2, NRIP1, NRP1, NSDHL, NSFL1C, NSG1, NSMCE2, NSUN2, NUBP1, NUDT15, NUDT16, NUDT6, NUGGC, NUMA1, NUP107, NUP133, NUP153, NUP155, NUP160, NUP188, NUP205, NUP210, NUP214, NUP35, NUP37, NUP42, NUP43, NUP50, NUP54, NUP58, NUP62, NUP85, NUP88, NUP93, NUP98, NUPR1, NUPR2, NUSAP1, OAS1, OAS2, OAS3, OASL, OBSL1, ODF2, OFD1, OOEP, OPHN1, OPN1LW, OPN1MW, OPRM1, OPTN, OR1A2, OR2A4, ORC1, ORC2, ORC3, ORC5, ORC6, OSGIN2, OTC, OTOF, OVOL1, OXTR, P4HB, PABIR1, PABPC1, PACSIN1, PAF1, PAFAH1B1, PAGR1, PAK4, PAM, PARD3, PARD6A, PARD6B, PARD6G, PARP10, PARP3, PAXIP1, PBK, PBRM1, PBX1, PBXIP1, PC, PCBP1, PCBP2, PCBP4, PCGF2, PCGF6, PCID2, PCLAF, PCLO, PCM1, PCNA, PCNT, PCSK5, PDCD4, PDCD6IP, PDE12, PDE3A, PDGFA, PDGFB, PDGFRA, PDGFRB, PDS5A, PDS5B, PDXP, PELO, PER1, PER2, PER3, PES1, PGGT1B, PGR, PHACTR4, PHB1, PHB2, PHC1, PHC3, PHF8, PHGDH, PHIP, PHLDA1, PHOX2B, PI4KA, PIAS1, PIBF1, PICALM, PIDD1, PIK3C2G, PIK3C3, PIK3R4, PIKFYVE, PIM1, PIM2, PIM3, PIN1, PINX1, PIP5K1C, PIWIL1, PIWIL2, PIWIL3, PIWIL4, PKD1, PKD2, PKHD1, PKIA, PKMYT1, PKN2, PKP4, PLAAT3, PLAGL1, PLCB1, PLD1, PLD2, PLD6, PLEKHA1, PLK1, PLK2, PLK3, PLK4, PLK5, PLPP2, PLRG1, PLSCR1, PMF1, PML, PNPT1, POC1B, POGZ, POLA1, POLA2, POLD1, POLD2, POLD3, POLD4, POLDIP2, POLE, POLE2, POLE3, POLE4, POM121, POM121C, POU4F1, PPARA, PPAT, PPFIA3, PPIA, PPID, PPIE, PPIH, PPM1A, PPM1D, PPM1G, PPME1, PPP1CA, PPP1CB, PPP1CC, PPP1R10, PPP1R12A, PPP1R12B, PPP1R13B, PPP1R13L, PPP1R15A, PPP1R1C, PPP1R9B, PPP2CA, PPP2R1A, PPP2R2A, PPP2R2D, PPP2R3B, PPP2R5B, PPP3CA, PPP5C, PRC1, PRCC, PRDM11, PRDM5, PRDM7, PRDM9, PRIM1, PRIM2, PRKAA1, PRKAA2, PRKAB1, PRKAB2, PRKACA, PRKACB, PRKAG1, PRKAG2, PRKAG3, PRKAR1A, PRKAR1B, PRKAR2B, PRKCA, PRKCB, PRKCD, PRKCE, PRKDC, PRMT1, PRMT2, PRMT5, PRNP, PROX1, PRPF19, PRPF40A, PRR11, PRR5, PRRT2, PSEN1, PSMA1, PSMA2, PSMA3, PSMA4, PSMA5, PSMA6, PSMA7, PSMA8, PSMB1, PSMB10, PSMB11, PSMB2, PSMB3, PSMB4, PSMB5, PSMB6, PSMB7, PSMB8, PSMB9, PSMC1, PSMC2, PSMC3, PSMC3IP, PSMC4, PSMC5, PSMC6, PSMD1, PSMD10, PSMD11, PSMD12, PSMD13, PSMD14, PSMD2, PSMD3, PSMD4, PSMD5, PSMD6, PSMD7, PSMD8, PSMD9, PSME1, PSME2, PSME3, PSME4, PSMF1, PSMG2, PSRC1, PTCH1, PTCH2, PTEN, PTGDS, PTK6, PTN, PTP4A1, PTPA, PTPN11, PTPN3, PTPN6, PTPRC, PTPRK, PTPRN, PTTG1, PTTG2, PTX3, PUM1, PVR, PYHIN1, RAB11A, RAB11FIP3, RAB11FIP4, RAB1A, RAB1B, RAB27B, RAB29, RAB35, RAB3A, RAB3B, RAB5A, RAB6C, RAB7A, RABGAP1, RACGAP1, RACK1, RAD1, RAD17, RAD21, RAD23A, RAD50, RAD51, RAD51AP1, RAD51B, RAD51C, RAD51D, RAD9A, RAD9B, RAE1, RALA, RALB, RAN, RANBP1, RANBP2, RAPGEF4, RARA, RASA1, RASSF1, RASSF2, RASSF4, RB1, RB1CC1, RBBP4, RBBP7, RBBP8, RBL1, RBL2, RBM14, RBM38, RBM7, RBPJ, RBX1, RCC1, RCC2, RDX, RECQL5, RELA, RESF1, RETN, RFC1, RFC2, RFC3, RFC4, RFC5, RFPL1, RFWD3, RGCC, RGS14, RGS2, RHEB, RHNO1, RHOA, RHOB, RHOC, RIF1, RIMS1, RIMS2, RIMS3, RING1, RINT1, RIOK2, RMI1, RMI2, RNASEL, RNF112, RNF167, RNF2, RNF4, RNF8, ROBO2, ROCK1, ROCK2, ROPN1B, RPA1, RPA2, RPA3, RPA4, RPL23, RPL24, RPL26, RPRD1B, RPRM, RPS15A, RPS27A, RPS27L, RPS3, RPS6, RPS6KA1, RPS6KA2, RPS6KA3, RPS6KB1, RPSA, RPTOR, RRAGA, RRAGB, RRAGC, RRAGD, RRM2, RRP8, RRS1, RSAD2, RTEL1, RTF2, RTKN, RUNX3, RUVBL1, RXFP3, RYBP, SACK1D, SAPCD2, SAV1, SAXO6, SCAND3, SCARB1, SCARB2, SCRIB, SDCBP, SDCCAG8, SDE2, SDHAF2, SEC13, SEH1L, SENP2, SENP6, SEPTIN1, SEPTIN11, SEPTIN2, SEPTIN4, SEPTIN5, SEPTIN7, SEPTIN8, SEPTIN9, SERPINB3, SERPINF1, SERTAD1, SERTAD2, SETD2, SETDB1, SETDB2, SETMAR, SFI1, SFN, SFPQ, SFRP1, SGPL1, SGSM3, SH2B1, SH3GL1, SH3GL2, SH3GLB1, SHCBP1L, SHFL, SHH, SIAH1, SIAH2, SIK1, SIN3A, SIPA1, SIRT1, SIRT2, SIRT7, SIVA1, SIX3, SKA1, SKA2, SKA3, SKIL, SKP1, SKP2, SLAMF1, SLC10A1, SLC16A1, SLC17A6, SLC17A7, SLC17A8, SLC18A1, SLC18A2, SLC25A33, SLC2A8, SLC32A1, SLC38A9, SLC39A5, SLC6A4, SLF1, SLF2, SLFN11, SLIT2, SLIT3, SLPI, SLX4, SMAD3, SMAD4, SMARCAD1, SMARCB1, SMARCD3, SMC3, SMC5, SMIM22, SMO, SMOC2, SMPD1, SMPD3, SNAI1, SNAP23, SNAP25, SNAP29, SNAP47, SNAP91, SNAPIN, SNCA, SNCB, SNCG, SND1, SNPH, SNX18, SNX3, SNX33, SNX9, SON, SOS1, SOSTDC1, SOX11, SOX15, SOX18, SOX2, SOX21, SOX4, SOX9, SPAG5, SPAG8, SPAST, SPATA22, SPDL1, SPDYA, SPHK1, SPICE1, SPIN1, SPIN2A, SPIN2B, SPINK5, SPIRE1, SPIRE2, SPOUT1, SPRY1, SPRY2, SPTBN1, SRA1, SRC, SRD5A1, SRPK1, SRPK2, SRSF5, SSNA1, SSTR5, SSX2IP, STAMBP, STAR, STAT3, STAT5B, STAU1, STEAP3, STIL, STK10, STK11, STK33, STMN1, STON1, STON2, STOX1, STRA8, STRADA, STRADB, STX11, STX19, STX1A, STX1B, STX2, STX3, STX4, STXBP1, STXBP4, STXBP5, SUGT1, SUN1, SUN2, SUSD2, SUV39H1, SUV39H2, SUZ12, SV2A, SVIL, SYCE3, SYCP1, SYCP2, SYF2, SYN1, SYN2, SYN3, SYNDIG1, SYNJ1, SYP, SYT1, SYT12, SYT2, SYT5, SYT6, SYT7, SYT8, SYT9, TACC1, TACC3, TADA3, TAF1, TAF10, TAF1L, TAF2, TAF6, TAL1, TAOK1, TAOK2, TAOK3, TARBP2, TARDBP, TAS1R2, TAS2R13, TASOR, TBC1D20, TBCD, TBX3, TCF7L2, TCIM, TDRD1, TDRD12, TDRD9, TDRKH, TENT4A, TENT4B, TERF1, TERF2, TERT, TET2, TEX11, TEX14, TEX15, TEX19, TFAP4, TFDP1, TFDP2, TFDP3, TFRC, TGFA, TGFB1, TGFB2, TGFB3, TGFBR1, TGM1, TH, THAP1, THAP5, THBS1, THOC1, THOC5, TICRR, TIGAR, TIMELESS, TIMP2, TIMP4, TIPIN, TIPRL, TLE6, TLK1, TLK2, TM4SF5, TMEM14B, TMEM250, TMEM39A, TMEM39B, TMEM67, TMEM79, TMEM8B, TMOD3, TMPRSS2, TMPRSS4, TNF, TNFAIP3, TNFRSF14, TNFRSF19, TNFRSF4, TNIP1, TNKS, TOGARAM1, TOGARAM2, TOM1L1, TOM1L2, TOP2A, TOP2B, TOP3A, TOPAZ1, TOPBP1, TP53, TP53BP1, TP53BP2, TP53I13, TP53INP1, TP63, TP73, TPCN2, TPD52L1, TPPP, TPR, TPRA1, TPX2, TRADD, TRAPPC12, TREX1, TRIAP1, TRIM10, TRIM11, TRIM13, TRIM14, TRIM15, TRIM21, TRIM22, TRIM25, TRIM26, TRIM27, TRIM28, TRIM31, TRIM32, TRIM34, TRIM35, TRIM36, TRIM37, TRIM38, TRIM39, TRIM5, TRIM6, TRIM62, TRIM68, TRIM71, TRIM8, TRIM9, TRIML1, TRIML2, TRIOBP, TRIP13, TRNP1, TRPV3, TSC1, TSC2, TSG101, TSKU, TSPEAR, TSPYL2, TTBK1, TTC28, TTK, TTL, TTLL12, TTN, TUBA1A, TUBA4A, TUBB, TUBB2B, TUBB3, TUBB4A, TUBB4B, TUBD1, TUBG1, TUSC2, TXLNG, TXNIP, TYMS, TYRO3, UBA3, UBA52, UBB, UBC, UBD, UBE2B, UBE2C, UBE2D1, UBE2E1, UBE2E2, UBE2I, UBE2L3, UBE2S, UBR2, UBXN2B, UHMK1, UHRF1, UHRF2, UIMC1, UNC119, UNC13A, UNC13B, UNC13C, UPF1, USH1C, USP16, USP17L2, USP19, USP2, USP22, USP28, USP3, USP33, USP37, USP44, USP47, USP51, USP6NL, USP8, USP9X, UVRAG, UXT, VAMP2, VAMP8, VAPA, VAPB, VASH1, VCP, VCPIP1, VPS18, VPS28, VPS37B, VPS4A, VPS4B, WAC, WAPL, WASHC5, WASL, WBP2NL, WDR12, WDR6, WDR76, WEE1, WEE2, WHAMM, WIZ, WNT10A, WNT10B, WNT3A, WNT4, WNT5A, WNT7A, WRAP73, WTAP, WWP1, WWP2, XIAP, XPC, XPO1, XPR1, XRCC2, XRCC3, YAF2, YEATS4, YTHDC2, YTHDF2, YWHAE, YWHAG, YY1AP1, ZBED3, ZBED6, ZBTB17, ZBTB49, ZC3HAV1, ZC3HC1, ZCWPW1, ZDHHC21, ZFHX3, ZFP36L1, ZFP36L2, ZFP42, ZFYVE19, ZFYVE26, ZMPSTE24, ZMYND11, ZNF16, ZNF207, ZNF268, ZNF318, ZNF324, ZNF385A, ZNF502, ZNF503, ZNF639, ZNF655, ZNF703, ZNF830, ZP3, ZPR1, ZW10, ZWILCH, ZWINT
